Paper: PMC5431504
Gene lists read by software from the paper's tables and supplementary files (Rummagene). Names were converted to human gene symbols, whatever the organism studied; row order is not kept.

Column: 41598_2017_1763_MOESM1_ESM.docx-0-Supplementary_Table_1_List_of_22_genes_analyzed_in_CS_cell_lines
Caption: The WIF**1**  Supplementary Table 1
Genes (22): APC BRCA1 CDH1 CDH13 CDKN2A DAPK1 ESR1 FHIT GSTP1 MGMT MLH1 NEUROG1 PDLIM4 PTEN RARB RASSF1 RUNX3 SOCS1 TIMP3 TP73 VHL WIF1
